Source: Rummagene, which extracts columns of genes from supplementary tables. Genes are given as human symbols even where the study used another organism, and not in the table's order.

Genes (55): SSBP2 ELL2 HSP90B1 PIM1 NFATC2IP BCL3 ARID3B PIM2 CYB5R2 CFLAR HCK BATF DOCK10 STAT3 CHST2 NEBL VOPP1 LIMD1 SEC61A1 ARID3A BLNK ZC3H12A CD44 MME SMARCA2 CREB3L2 CYP39A1 CCND2 ASXL1 ZMYM1 MARCKS SCAMP2 ERG28 MYBL1 CCR10 RAB29 CNTNAP1 TRAM2 EHD1 NUDT4 DCTD HIP1R IL21R PECR ILRUN TENT5C ADAM8 IRF4 ANKRD12 CLINT1 TGIF1 HYOU1 TNFRSF13B ENTPD1 IL16
Column: pone.0106788.s002.xlsx-GSE4475_select-Gene_Symbol
Caption: with cut-off p value<0.01 and fold change ≥2 are shown in Fig. 3 and **Table S2**  Bioinformatic analysis of GEO dataset GSE4475 for IRF4-assoicated molecular signatures in B cell lymphoma. (XLSX)  Click here for additional data file

Genes (53): AMY2B TNFRSF17 JUN ARSA YIPF6 CASP10 IRF4 IL6R INSR TXNIP MANF PIGK HAGH IDUA CDKN1A BMI1 ITGA6 SDC1 PECAM1 CFLAR ZFP36 PSEN2 PRDX4 CKAP4 ACVR1 SELPLG PAM TSPAN3 FOSB PLAAT3 CAV1 TMED10 ESR1 HEXB IGF1 BCL2 CITED2 BMP6 KLF3 CLIP1 SRGN RCN1 EPHX1 DUSP5 GAS6 ATXN1 BTD HSD17B8 NOMO1 DUSP1 RHOB KANK1 TSC22D3
Column: pone.0106788.s001.xlsx-Myeloma-Unnamed_1
Caption: PSEN2, CASP10, are shown in Fig. 2A, and top 60 genes are shown in **Table S1**  IRF4-associated molecular signatures in different hematological malignancies. (XLSX)  Click here for additional data file

Genes (36): GALNT14 SLC15A2 COBL CSH2 BLK MDK MTCL1 FAM3C CD58 KIAA0040 LAMA5 COCH ELL3 FLI1 CEP170 CSHL1 WASF1 GH1 F13A1 CPM EHD3 CD72 CSH1 CRMP1 EFNA4 TENM4 BACH2 EFNB2 CORO2B QRSL1 TST GH2 PHACTR1 ZHX2 IRF4 ITIH3
Column: pone.0106788.s001.xlsx-Leukemia-Unnamed_1

Genes (31): PMEL TFAP2A SNCA MITF TPCN2 DCT MYO10 OCA2 PAG1 PITX2 TRPM1 SGCD PRKD3 DIPK1B MLANA SLC45A2 SEMA6A TRIM63 CABLES1 TCF15 IRF4 TYR TTYH2 TSPAN10 BCL2 ST6GALNAC2 TYRP1 GMPR GPR143 GCNT2 ATP10A
Column: pone.0106788.s001.xlsx-Melanoma-Unnamed_1

Genes (38): GCM2 RBM26 PRKD1 ADGRB3 PCDH7 APOF UBE2D1 PTH NAA16 ALDOB UGT2A3 TOX3 TRDN ASB4 GAD2 KRTAP4-7 LRP1B RADX SPOCK3 CYP7A1 GLRA3 PAK5 MORC1 SLC4A4 SLC13A1 GRIK2 MSTN SLC26A3 RAD21L1 CCDC198 CDY1 TAC1 MACROD2 FUT9 IRF4 ZNF674 PDE6C RETREG1
Column: pone.0106788.s001.xlsx-Classic_HL-Unnamed_1

Genes (57): BSPRY SACS MACIR ENTPD1 TOX2 USP46 BMF LIMD1 RILPL2 NIPA2 RASGRF1 ARID3A MPEG1 NFKBIZ HSP90B1 TNFAIP8 PIGX TCTN3 SLA SH3BP5 CMSS1 STAMBPL1 MSRB1 CCDC50 BTLA HCK P2RX5 BCL2L10 ZBTB32 BLNK CYB5R2 SP140 BATF PCK2 PDLIM1 GNL3 RAB29 FUT8 BPGM TNFRSF13B RUBCNL TENT5C PTPN1 DCTD TGIF1 ARHGAP24 IL12A PIM2 IFRD2 JADE3 IRF4 LYN CFLAR FOXP1 IL16 TCF4 UCK2
Column: pone.0106788.s001.xlsx-Non-HL-Unnamed_2

Paper: PMC4160201
